Paper: PMC7992348
Source: Rummagene, which extracts columns of genes from supplementary tables. Genes are given as human symbols even where the study used another organism, and not in the table's order.

Column: 12864_2021_7536_MOESM5_ESM.docx-0-Gene_names
Caption: (Fig. 3d, Additional file 4). Moreover, the results of the transcriptome analysis (Additional file **5**)  Additional file 5. The expression level of target genes for DE miRNAs between anestrus and breeding season in different reproductive stages
Genes (118): ACAP3 ACTG2 ADRA1B AGAP3 AP2A1 AP2M1 AP2S1 ARAP1 ARF1 ARF4 ARF5 ARFGAP3 ARFGEF1 ARHGEF1 ARPC1B ARPC2 ARPC5L ARRB1 ATP2B4 CACNA1F CALM1 CAMK2B CAPZB CBLC CDC42 CDK5 CHMP1A CHMP2A CHMP4B CHMP6 COL4A1 COL5A3 CYTH2 DNM1 DNM2 DPYSL2 DRD2 EPS15L1 FXYD1 GABBR2 GNAI2 GNAO1 GNB1 GNB2 GNB3 GNGT2 GRB2 GSK3A GUCA1A HLA-B ITCH KIF5C MAOB MAP2K2 MAP3K4 MAPK1 MRPL18 MRPL2 MRPS15 MYL6 NFKBIA NPR2 PAK2 PAK4 PDE4A PDE6G PER1 PIK3R3 PIP5K1A PLD2 PLXNB2 PPP2R2A PPP2R2C PPP2R5A PPP2R5B PPP2R5D PTK2B RAB11B RAB11FIP3 RAB5B RAB7A RAMP1 RAMP2 RAPGEF3 RCVRN RGS3 RGS9 RPL10 RPL10A RPL13A RPL17 RPL18A RPL28 RPL30 RPL34 RPL35 RPL4 RPL5 RPLP1 RPLP2 RPS11 RPS13 RPS21 RPS25 RPS5 RPS6KA5 RPSA RYR1 SEMA3B SH3GLB2 SLC24A1 SLC3A2 SLC8A3 SLIT3 SMAP2 SNX12 VPS28 VPS4A

Column: 12864_2021_7536_MOESM8_ESM.docx-0-Genes
Caption: targeting several differentially expressed genes in the ribosome pathway were also predicted (Additional file **8**)  Additional file 8. Predicted miRNAs potentially targeting genes in ribosome pathway
Genes (7): RPL18A RPL35 RPLP1 RPLP2 RPS13 RPS5 RPSA
